Paper: PMC9307940
Source: Rummagene, which extracts columns of genes from supplementary tables. Genes are given as human symbols even where the study used another organism, and not in the table's order.

Column: main.nxml--Underrepresented
Caption: expression of the miR-17-92 cluster and were therefore referred to as miR-17-92 expression signature (**Table 2**)  The miR-17-92 expression signature consists of 27 underrepresented and 103 overrepresented mRNAsSLC51ASLC51BSLC5A9SLC6A12SLC6A4SMIM24SPAG4SPNSTC2STKLD1STRA6TFF3TGM2TM6SF2TMEM178ATMEM63CTMEM92TRIB3UNC93AUPK3AVAV2WFDC2
Genes (26): AASS, ABCC4, BICC1, CELF2, CXCL8, CYBRD1, DOCK4, DSC3, IFI6, ITPR1, KBTBD8, MAOB, MCOLN2, MT1E, NBEA, NR2F1, ODAM, OXCT1, PDE10A, PRKACB, PTGER2, PTPRG, REG4, RHOBTB1, SLC6A14, SOSTDC1

Column: main.nxml--Overrepresented
Genes (27): ABCC2, ADAM8, ADCY4, ADM2, ADRA2C, ALOX15B, ANG, ANGPTL4, ASNS, ASPDH, AXL, BMF, CACNA1F, CACNA2D4, CACNG4, CDH16, CDHR2, COL27A1, COL5A3, COL7A1, CYP27A1, CYP2B6, CYP4F2, DDIT3, DDIT4, DNM1, EBF4

Column: main.nxml--Unnamed_2
Genes (26): ANKRD40CL, EEF1A2, EFEMP2, EFNA2, ERICH4, EVA1B, F10, F13A1, FADS6, FAM3B, FAXDC2, FBXL16, FBXO2, FGD5, G0S2, GAL3ST1, GIPR, GMFG, HAPLN4, IL6R, KIF12, KIRREL2, LAMA1, LCN12, SMIM31, TMEM225B

Column: main.nxml--Unnamed_3
Genes (23): MFAP2, MLXIPL, MNMIP1, MOGAT3, MST1, MYO1F, NOTCH3, NOTUM, NR1H4, PCBP3, PDE2A, PDLIM4, PDZK1, PHGDH, PLXND1, POU6F1, PPFIA4, SARDH, SHC2, SLC22A17, SLC29A4, SLC39A5, SLC3A1

Column: main.nxml--Unnamed_4
Genes (22): SLC51A, SLC51B, SLC5A9, SLC6A12, SLC6A4, SMIM24, SPAG4, SPN, STC2, STKLD1, STRA6, TFF3, TGM2, TM6SF2, TMEM178A, TMEM63C, TMEM92, TRIB3, UNC93A, UPK3A, VAV2, WFDC2

Column: mmc1.xlsx-TSACP_and_mutations_organoids-Supplementary_Table_1_Genes_in_the_TruSeq_Amplicon_-_Cancer_Panel_TSACP_and_the_mutations_identified_in_each_organoid
Genes (48): ABL1, AKT1, ALK, APC, ATM, BRAF, CDH1, CDKN2A, CSF1R, CTNNB1, EGFR, ERBB2, ERBB4, FBXW7, FGFR1, FGFR2, FGFR3, FLT3, GNA11, GNAQ, GNAS, HNF1A, HRAS, IDH1, JAK2, JAK3, KDR, KIT, KRAS, MET, MLH1, MPL, NOTCH1, NPM1, NRAS, PDGFRA, PIK3CA, PTEN, PTPN11, RB1, RET, SMAD4, SMARCB1, SMO, SRC, STK11, TP53, VHL
